Paper: PMC10696783
Source: Rummagene, which extracts columns of genes from supplementary tables. Genes are given as human symbols even where the study used another organism, and not in the table's order.

Column: 12885_2023_11643_MOESM3_ESM.xlsx-Sheet1-Unnamed_2
Caption: HER2 status of this group of patients is as follows: 102 cases are HER2-positive, **3**  Additional file 3: Supplemental Table S3. Mutations in the ER+/PR+ group
Genes (394): ABL2 ABRAXAS1 ACVR1 ACVR1B ADGRA2 AKT1 AKT2 AKT3 ALK ALOX12B AMER1 ANKRD11 APC AR ARAF ARID1A ARID1B ARID2 ARID5B ASXL1 ASXL2 ATF1 ATM ATR ATRX AURKA AURKB AXIN1 AXL BACH1 BAP1 BARD1 BCL2L2 BCL6 BCOR BCORL1 BLM BRAF BRCA1 BRCA2 BRD4 BRIP1 BTK CARD11 CASP8 CBFB CBL CCND1 CCND2 CCNE1 CD274 CD79A CD79B CDC73 CDH1 CDK12 CDK4 CDK6 CDK8 CDKN1B CDKN1C CDKN2A CDKN2C CEBPA CHD1 CHD2 CHD4 CHEK1 CHEK2 CIC CRBN CREBBP CRKL CRLF2 CSF1R CSF3R CTCF CTNNB1 CUL3 CUL4B CXCR4 DAXX DDR2 DICER1 DIS3 DNAJB1 DNMT3A DNMT3B DOT1L EGFR EIF4E EMSY EP300 EPHA2 EPHA3 EPHA5 EPHA7 EPHB1 ERBB2 ERBB3 ERBB4 ERCC1 ERCC2 ERG ESR1 EWSR1 EZH2 FANCA FANCC FANCD2 FANCF FANCI FANCL FAT1 FAT3 FBXW7 FGF12 FGF14 FGF19 FGF23 FGF3 FGF4 FGF7 FGFR1 FGFR2 FGFR3 FGFR4 FH FLCN FLT1 FLT3 FLT4 FOXA1 FOXO1 FOXP1 FRS2 FUBP1 FYN GABRA6 GALNT12 GATA1 GATA2 GATA3 GATA6 GLI1 GNA11 GNA13 GNAQ GNAS GRIN2A GRM3 GSK3B H1-2 H2BC5 H3-4 H3-5 H3C10 H3C11 H3C2 H3C3 H3C4 H3C6 H3C8 HDAC2 HGF HNF1A HNF1B HOXB13 HRAS HSD3B1 HSP90AA1 ID3 IDH1 IDH2 IGF1 IGF1R IGF2 IKBKE IKZF1 IL7R INHBA INPP4A INPP4B INSR IRF2 IRF4 IRS1 IRS2 JAK1 JAK2 JAK3 KAT6A KDM5A KDM5C KDM6A KDR KEAP1 KEL KIT KMT2A KMT2C KMT2D KRAS LATS1 LATS2 LMO1 LRP1B LZTR1 MAGI2 MAP2K1 MAP2K2 MAP2K4 MAP3K1 MAP3K13 MAP3K14 MAPK1 MAPK3 MAX MCL1 MDC1 MDM2 MDM4 MED12 MEF2B MEN1 MET MLH1 MLH3 MPL MRE11 MSH2 MSH3 MSH6 MST1R MTOR MUTYH MYC MYCL MYCN MYD88 NBN NCOA3 NCOR1 NEB NF1 NF2 NFE2L2 NFKBIA NKX2-1 NOTCH1 NOTCH2 NOTCH3 NOTCH4 NPM1 NR4A3 NRG1 NSD1 NTHL1 NTRK1 NTRK2 NTRK3 NUP93 PAK1 PAK3 PAK5 PALB2 PARP1 PARP2 PARP3 PARP4 PAX5 PBRM1 PDCD1 PDCD1LG2 PDGFRA PDGFRB PGR PIK3C2B PIK3C2G PIK3CA PIK3CB PIK3CD PIK3CG PIK3R1 PIK3R2 PIM1 PLCG2 PMS1 PMS2 POLD1 POLE POM121L12 PPM1D PPP2R1A PPP2R2A PPP6C PRDM1 PREX2 PRKAR1A PRKDC PRKN PTCH1 PTEN PTK2 PTPN11 PTPRD PTPRS PTPRT RAC1 RAD50 RAD51 RAD51B RAD51C RAD51D RAD52 RAD54L RAF1 RANBP2 RARA RASA1 RB1 RBM10 RECQL4 RET RHOA RICTOR RIT1 RNF43 ROS1 RPS6KA4 RPS6KB2 RPTOR RUNX1 RUNX1T1 SDHA SDHC SETD2 SF3B1 SLIT2 SLX4 SMAD2 SMAD3 SMAD4 SMARCA4 SMARCB1 SMARCD1 SMO SNCAIP SOCS1 SOX10 SOX17 SOX2 SOX9 SPEN SPOP SPTA1 SRC SRSF2 STAG2 STAT3 STAT5B STK11 STK40 SYK TAF1 TBX3 TCF3 TCF7L2 TERT TET2 TGFBR2 TIPARP TMPRSS2 TNFAIP3 TNFRSF14 TOP1 TP53 TP63 TRAF2 TRRAP TSC1 TSC2 TSHR U2AF1 VEGFB VHL WRN WT1 XIAP XPO1 ZFHX3 ZNF217 ZNF703 ZNRF3

Column: 12885_2023_11643_MOESM2_ESM.xlsx-Sheet1-Unnamed_2
Caption: We performed NGS sequencing of a 5**2**  Additional file 2: Supplemental Table S2. Mutations in the ER+/PR- group
Genes (258): ABL1 ABL2 ABRAXAS1 ADGRA2 AKT1 ALK AMER1 ANKRD11 AR ARID1A ARID1B ARID2 ARID5B ASXL1 ASXL2 ATR ATRX AURKA AURKB AXIN2 AXL BACH1 BCOR BCORL1 BLM BRAF BRCA1 BRCA2 BRD4 BRIP1 CARD11 CBFB CCND1 CCND2 CCNE1 CD274 CD276 CD79B CDC73 CDH1 CDK12 CDK4 CDKN1A CDKN1B CDKN2A CDKN2B CEBPA CHD1 CHD4 CREBBP CRLF2 CSF1R CSF3R CTCF CTNNB1 DAXX DDR2 DICER1 DNMT3B DOT1L E2F3 EGFR EMSY EP300 EPHA3 EPHA7 EPHB1 ERBB2 ERBB3 ERBB4 ERCC1 ERCC2 ERG ESR1 EWSR1 FANCD2 FANCF FANCG FANCI FAT1 FAT3 FBXW7 FCGR2B FGF19 FGF3 FGF4 FGFR1 FGFR2 FGFR3 FH FLT1 FOXL2 FOXP1 FYN GALNT12 GATA3 GNA11 GNAQ GNAS GRM3 H1-2 H2BC5 H3-5 H3C11 H3C2 H3C3 H3C4 HDAC2 HGF HNF1A HNF1B HSD3B1 IDH1 IGF1R IKBKE IKZF1 INHBA INPP4A INPP4B IRF4 IRS1 IRS2 JAK1 JAK2 JAK3 KAT6A KDM5A KDM6A KDR KEAP1 KMT2A KMT2C KMT2D KRAS LATS1 LRP1B MAGI2 MAP2K4 MAP3K1 MAP3K13 MCL1 MDM2 MDM4 MEN1 MET MITF MLH3 MPL MRE11 MSH3 MSH6 MTOR MUTYH MYC MYCN MYOD1 NBN NEB NF1 NFE2L2 NFKBIA NKX2-1 NOTCH2 NOTCH3 NPM1 NR4A3 NSD1 NTHL1 NTRK3 NUP93 PAK1 PAK5 PALB2 PAX5 PBRM1 PDGFRA PGR PIK3C2G PIK3CA PIK3R1 PIK3R2 PLCG2 PLK2 PMS2 POLD1 POLE POM121L12 PPP2R1A PPP2R2A PRDM1 PREX2 PRKAR1A PRKDC PRKN PTCH1 PTEN PTK2 PTPN11 PTPRD PTPRS PTPRT RAC1 RAD51C RAD51D RAD52 RAF1 RARA RBM10 RECQL4 RICTOR RNF43 ROS1 RPS6KB2 RPTOR RUNX1 RUNX1T1 SDHA SDHC SDHD SETD2 SF3B1 SLX4 SMAD2 SMARCA4 SMO SNCAIP SOX17 SOX9 SPEN SPOP SPTA1 SRC SRSF2 STAG2 STK11 STK40 TCF7L2 TERT TET2 TMPRSS2 TNFAIP3 TNFRSF14 TNFSF11 TOP1 TP53 TP63 TRAF2 TRRAP TSC1 TSC2 TSHR U2AF1 VEGFB WRN WT1 XIAP XPO1 XRCC2
